Paper: PMC6892920
Gene lists read by software from the paper's tables and supplementary files (Rummagene). Names were converted to human gene symbols, whatever the organism studied; row order is not kept.

Column: 41419_2019_2137_MOESM12_ESM.xls-sheet_1-Unnamed_1; 41419_2019_2137_MOESM12_ESM.xls-sheet_1-Unnamed_17
Caption: (P < 0.01) associated with transcript expression levels (Fig. 2e; Additional file 1: Table **S4**)  Supplementary Table 4
Genes (217): THBS1, TAP1, FAM3B, CIB1, ABHD2, OXCT1, ODC1, H1-1, IFITM3, MRPS35, SMOC2, ICAM1, RPL27, MAFB, EDN2, UBE2Z, LRRN4CL, CCND1, CEACAM6, CA2, ERBB2, ENO1, MIF, MSN, TTYH3, TRIM2, CCDC8, CALU, MRPL58, TBC1D9, NAXE, SCG2, CX3CL1, SLC22A17, SLC1A4, PLAT, VWA1, S100A14, TRIB1, TPI1, MX2, PLAAT4, CRISPLD1, MDFI, GPT2, BIRC5, BAMBI, PSMD1, IFI27, OAZ1, SLC7A2, RPL11, SELENOM, COX6B1, TSKU, SH3BGRL3, S100A9, CEBPB, COL5A1, RAC3, LASP1, C2CD4B, TBX3, GPC6, PSMA4, CPE, MRPL45, CLDN4, RPS21, PHLDA2, ST14, UGCG, CD2, LCK, GABRP, TSPAN15, PSMB3, PRR15, IMPA2, PRDX4, CYP4X1, GLRB, NUPR1, TMEM176B, SOSTDC1, HCK, PLOD1, PLEKHB1, CD53, SERINC2, PYCARD, PWP2, TM9SF2, SOX11, ALDH1B1, AQP1, TTK, UBXN10, IL21R, ACTG2, TUBB, SLC44A4, CFB, SLC39A14, CDK12, TM4SF1, PIM3, GPAA1, SOCS3, AR, WFDC2, PPP1R1B, SUSD2, FSCN1, PGRMC1, HMGB3, AP1S1, C14orf132, SPDEF, MMP14, ID4, CRIP1, PPP4C, TNFAIP6, VDAC3, ATP6V1B2, HPDL, ZG16B, PKP3, PIP, STRAP, SASH3, LOXL1, CYBRD1, ELOVL1, DCXR, H2AC4, STIP1, TNS3, XBP1, TAT, SNPH, HACD3, NEU1, H4C12, SEPHS2, ABAT, LGALS1, APOL6, SLC2A10, CCNF, S100A4, SLC6A14, CDKN1A, HMGA1, KCNE4, ZNF703, NUP93, ITGB4, DHCR7, ITGA3, SPRY2, GPX4, CELSR2, PSMD3, CLSTN2, CALML5, NES, S100A11, C1QL4, GSTP1, ECM1, CRABP2, XYLT2, NOP10, MME, PSAT1, MFSD2A, IL7R, DIPK2A, VARS1, SEC61A1, PHGDH, CAMK2N1, POLR2K, CSF2RB, CST6, POMP, SCGB3A1, LILRB4, STK38L, SPI1, KIT, ATP5MC2, FXYD3, ARL5B, SLC7A5, FADD, KRT6A, KLHDC7A, AQP5, SCAND1, PRNP, PLEK, RBM20, SLC61A1, UGT8, THBS4, CD38, LAMA3, GRB7, PSMB6, BSG, H1-5, ID3, UBL5, SULF1
